Source: Rummagene, which extracts columns of genes from supplementary tables. Genes are given as human symbols even where the study used another organism, and not in the table's order.

Genes (6): GAPDH, SMUG1, TDG, TET1, TET2, TET3
Column: pone.0188856.s001.docx-0-Gene
Caption: by the ΔCT method [8, 9]. Sequences of primers for RT-qPCR were summarized in **S1 Table**  Sequences of primers for RT-qPCR.(DOCX)  Click here for additional data file

Paper: PMC5708640
